Paper: PMC3282745
Gene lists read by software from the paper's tables and supplementary files (Rummagene). Names were converted to human gene symbols, whatever the organism studied; row order is not kept.

Column: pone.0031573.s001.xls-Genes_up-regulated_by_VPA-Gene_Symbol
Caption: well as all genes up and down regulated by VPA can be found in **table S1**  Regulation of global endothelial gene expression by VPA. The table lists data obtained from microarray experiments on HUVECs treated with 4 mM VPA for 24 h. The table is divided into genes up-regulated by VPA, genes down-regulated by VPA and a complete list on regulation of all hemostasis genes by VPA. Hemostasis genes were identified using the Amigo database (http://amigo.geneontology.org). Presented data are mean of four individual experiments and are listed as fold change compared to untreated control cells.(XLS)  Click here for additional data file
Genes (418): SPAG6 GNG7 SYTL2 ZDHHC23 NEFH AK7 PTK2B AP1S3 NNAT ARHGEF26 CNTN1 EXTL2 NDNF MAST1 PPM1L PADI2 PIGN SLC9A9 KLHL6 LRRC49 FAM229B NCAM1 CLGN GPR155 CELSR3 NCAM2 OAS1 RAB6B DYNC2H1 FAH ERBB4 POGLUT2 TTLL6 PTPN3 MANBA GALNT16 DENND2C TMEM63C GPRC5A CA12 SLC22A17 VCAN PPM1J CALCOCO1 JAG1 CORO6 EPHX3 SLC25A27 SLC17A7 ELOVL4 SUSD4 ELOVL7 GALNT13 GABRB3 STC1 SCPEP1 IGSF3 ELAVL3 CLDN6 ALDH4A1 RBM11 TSPAN13 TFPI2 PGAP1 CFAP263 ZFP57 RHOF MAPK8IP1 ANKEF1 CCDC68 REEP1 FUCA1 MLF1 CXADR NOTCH3 GPR63 TUBB2B ANO5 CLMN DCDC1 CTH GPX3 USP44 VSNL1 SLC30A3 NMNAT2 PRKAA2 FLVCR2 XYLT1 HLTF STAC2 INA ARHGAP26 SYNPO2 TEC ELMOD1 CORO2A KREMEN1 PLEKHH2 ENPP1 CYP2R1 ENPP2 KIF3A ATRNL1 GABRQ KDR TMOD1 RDH10 RAB37 KCNJ10 SLCO4C1 PLS1 CTSH KCNN1 LRRC8B CPM ANTXR1 SYP SLC4A11 BBS9 ITM2C LRP11 PCSK5 KCNMB4 RUNDC3A SLC48A1 ENO2 GRK3 ARRDC4 TCEA3 NAP1L3 STMN2 CCDC28A TUFT1 SOSTDC1 ATP1B2 ADGRB2 CD274 HYAL1 ABCG4 SERPINE2 DOCK5 CHRM4 ANKRD45 NRIP3 ZNF778 TSPAN33 RRAGD RNF157 DNM3 TBC1D8 L1CAM RHOBTB3 PCSK1 TXNIP MAST3 VAV3 BEX1 GYG2 BCKDHB KSR2 SNAPC1 ACHE EEF1A2 ADD2 LBH PDE5A RSPH4A ARRB2 NOSTRIN CORO1A CPA4 KHK SNAP25 DPYSL5 EFNA3 CPED1 ETNK2 VLDLR SORT1 EFHC1 SCUBE1 PRKCB GALNT12 ASAH1 SEMA6A EFCAB12 DNM1 LRP4 TMEM205 ACSS3 DNAJC12 CCL23 MLLT3 FRAS1 KCNAB2 NEK10 LRRN1 KCNN3 CLSTN3 CRMP1 UGT8 DIPK1A CACNG7 SLC6A1 MOB3B SYN2 CYP1A1 HPSE PDE2A EDIL3 CXCL16 SGTB OLFML1 POU4F1 OTULINL TEX9 MDH1B CD82 LEF1 DNAJC5G SNAI2 AREG NDRG4 CABCOCO1 ARMH4 TXNDC16 UNC13A PAQR5 PITPNM1 AGTPBP1 CREG1 KIF5C ATP2A3 MAL2 LAYN NBEA TMEM38A ITGA8 ITGA11 DNER RLN2 PDGFC ALDOC FGFR4 PAIP2B BEX5 TMEM59L STXBP6 GLB1L2 CMKLR1 TTYH2 KIF5A BAALC ATP6V0A1 TLCD4 MAPRE3 MT1F NELL2 PCDH19 MAPT RECK WNK1 MICB IFI30 ITM2A ATP1A3 ENPP5 CDON RND2 ASIC1 GLRB RNFT2 OLFM2 CFAP91 PEG10 ADGRL1 ITGA3 RAB3IP SLC6A15 NME5 GPR137C RIPOR2 SLC2A4 EDNRB SERPINI1 ALDH1L2 CYP2U1 MME THY1 MPP1 PODXL2 PKP2 NID2 SATB2 MAOA DUSP10 FXYD7 LAMP3 HLA-DMB PPP4R4 APLNR ACSL1 SPATA6 ITGA9 MAP1A ARL6 FHIP1A SLC46A3 REEP6 ZNF277 TTLL7 TMEFF2 DNAI7 ZCCHC12 PCNX2 WDR17 MEGF9 PMEL CD24 GFPT2 CREB3L1 KIF1A GNAZ GPC4 DOK5 NPR3 RAB39B TMOD2 NR4A2 TOM1L1 GPR160 GDAP1 TMEM108 SV2A APLP1 PAK1 SFRP1 KCNIP2 SLC4A8 IQGAP2 NEO1 ACADSB CAMK4 BMPR1A SMIM8 SLC29A4 FAM234B PLPPR4 RAB3B GLIPR2 PCDH17 VAT1L ICAM4 SORBS1 SYT1 SYT13 RGS10 IL18 TMEM38B CCDC110 TMEM67 ABAT ROPN1L GMFG CCDC148 CNN1 PLAT PTPRU CLDN10 CYFIP2 ELAPOR2 ANO4 PPARGC1A SLC38A3 GUCY1B1 PARM1 ATP1B1 DNAAF11 SLC1A1 PNMA2 FAIM2 ZCWPW2 FLRT3 SCAMP5 REPS2 LRRN3 TC2N TIAM1 CLUL1 NDRG2 SLC2A12 P3H2 SPINT1 EFHD1 PLCD1 SLC35D4 PDGFRL CYP2S1 ULBP1 TEX15 CADM3 PLA2G12A EAF2 GPC3 SCG5 F2RL2 MAP9 PCDH20 NENF TSHZ2 RERG CKB PCYOX1L CAPS2 GMCL1 DOCK11 CA5B

Column: pone.0031573.s001.xls-Genes_down-regulated_by_VPA-Gene_Symbol
Genes (250): VEPH1 GABPB1 FAM217B LGALS9 CSGALNACT1 ICAM1 NOX4 PDCD1LG2 ARSB TTK NSUN4 NCAPH TLR3 KLRG1 SKA1 MTHFS DIPK2B ARHGAP24 KIF20B CD34 VPS52 VCAM1 MYBL2 SPAG7 RFTN2 TXNDC15 U2AF2 ANXA3 THSD7A CPNE5 PRC1 H1-5 AVEN TRA2A CCNA2 TAX1BP3 BUB1 DNA2 H2BC14 TYMS SMPDL3A IFIT3 HTR2B GDF3 PBDC1 BMX LANCL2 ATF5 IL33 TP53 CENPN ALG14 KIF18B APOBEC3B HOMER3 AURKA PBLD MRAP2 LRRC70 RPL22L1 DMTN FBXO5 KIF20A NUSAP1 CTSO CDCA3 DPP3 CDCA8 NUF2 ZNF93 EVI2B XBP1 CCNB2 ZFX PLA2G4C B3GLCT TP53I3 RACGAP1 CBFB SPC25 FOXM1 IFI35 SIRPB2 MPDU1 DRC8 SERPINB8 DEPDC1 ASPM GJA5 KBTBD2 N4BP2 NIPAL2 MKI67 C1QTNF6 KIFC1 DLL4 STAG1 EPC1 CENPF PLK1 TLCD3A NSMAF GPX7 UBE2C PTCHD4 TOX BORCS7 BUB1B MLIP NRDE2 KIF2C TROAP RGS7BP POSTN FERMT3 MSRA RRM2 KAT6B OMD KANSL1L IQGAP3 TOE1 BNC2 BRPF3 CDCA2 NRP1 EFNA1 STAP2 GPR146 TRIP13 NMI SKA3 CCNF GPER1 SPOCD1 H2BC12 CENPO B3GNT5 TIMELESS SERPINH1 NOS1 CENPE ALYREF KIF11 LMNB1 SULT1B1 ERMAP TIMCC ABCA1 HMMR HNRNPM TMEM87A CDC20 CD200 APOBEC3C GUCY1A1 KIF15 IFIT2 HMGN2 CLEC14A TUBA1C LRRC17 LRIG3 CCNB1 PHF11 ABCA6 CKAP2L CENPA CXCL2 PHF19 NDC80 ANGPTL1 CDC25C PALMD GTSE1 ZNF423 SELP ESPL1 H2AC4 CCL2 BCL6B RUNX1T1 GLT8D2 IL32 SHCBP1 IL33R TPX2 SAMD9L HJURP KIF23 ARHGAP11B ABCA9 GMEB1 ARHGAP11A PIGW KIF14 H2BC3 CHD3 GIMAP6 ANLN KIF4A ZWINT GIMAP7 ADI1 POLR2A MYOF TMEM117 KEAP1 XAF1 CTSS NAALADL2 FUS TRIM22 CLSPN TUBB4B KLHL3 EMP1 OTC TM4SF18 CREBBP CAVIN3 E2F8 NEXN PLK4 CTSK PBK PMF1 CYTH2 NUPR1 CARD6 DHRS3 STS LY6G5C NNMT GTF3C6 GIMAP2 CASP1 CIP2A GJA4 DLGAP5 EFNB2 TFRC KIT KNL1 SMC1A ACSL5 FAIM RAMP2 GTF2I UHRF1

Column: pone.0031573.s001.xls-Hemostasis_genes-Gene_Symbol
Genes (122): PABPC4 GNA13 CD40 TFPI2 FGG F2R SERPING1 MST1 VKORC1 P2RY1 KRT1 GP6 AP3B1 F2 ANXA5 HPS5 PF4 CD40LG CD36 F13A1 NFE2 F5 HPS6 PROC THBD TSPAN8 FERMT3 SERPINC1 F8 F7 IL1B PLSCR4 F3 PIK3CB ADORA2A IL1A C4BPB THBS1 PLEK IFNAR1 IL6 APOH KNG1 TLR4 PROZ PLAT EDN1 GP9 PLAUR IL20RA FGB F2RL2 CPB2 F11 GNAQ HNF4A FOXA2 SERPIND1 ADAMTS13 F2RL1 C9 RAB27A F10 GP5 AVPR2 FGA F9 KLKB1 ANXA7 GP1BA WAS SELP SERPINE1 GP1BB PLSCR1 ENTPD2 TFPI PDGFB COL3A1 BLOC1S3 IFNGR1 ANXA2 SCUBE1 ITGB3 P2RX1 IL10RA GGCX CD59 STXBP1 HPS4 LMAN1 F2RL3 TREML1 EFEMP2 TMPRSS6 GPI PROS1 IFNLR1 ENTPD1 STXBP3 CAV1 P2RY12 F12 ITGA2 IFNGR2 IL22RA2 F13B BLOC1S6 CD9 IL10RB VWF PDPN IFNAR2 SHH PROCR SAA1 PLG IL22RA1 SERPINA1 IL20RB GNA12 MMRN1
